Paper: PMC11374695
Source: Rummagene, which extracts columns of genes from supplementary tables. Genes are given as human symbols even where the study used another organism, and not in the table's order.

Column: CTM2-14-e70016-s003.docx-3-Primer_sequences_for_qRT_PCR
Genes (11): ACTA2, FN1, DAG1, COL3A1, COL1A1, EMILIN1, COL5A1, ELN, WNT5B, GAPDH, ALKBH5

Column: CTM2-14-e70016-s003.docx-4-GAPDH
Genes (10): EXTL3, GIT1, TGFB1, IL6, HIF1A, IL33, TLR3, F2R, STAT3, NFKBIZ
